Paper: PMC7248490
Source: Rummagene, which extracts columns of genes from supplementary tables. Genes are given as human symbols even where the study used another organism, and not in the table's order.

Column: mmr-22-01-0087.nxml--Gene_symbol
Caption: differentially expressed in the HIE samples compared with the non-HIE samples. Tables III and **IV**  Top 20 downregulated circRNAs in the hypoxic ischemic encephalopathy peripheral blood samples compared with normal blood samplesTRPM4GJA1KIF2CSETD4LOC730101SYCP2LUCHL1DENND4ASEPT5-GP1BBPRSS12TNS3NCKAP5GPR98ACOT7NDUFS1VWFRPAP1STOX2EYA4GAS2L1
Genes (18): ACOT7 ADGRV1 DENND4A EYA4 GAS2L1 GJA1 KIF2C NCKAP5 NDUFS1 PRSS12 RPAP1 SETD4 STOX2 SYCP2L TNS3 TRPM4 UCHL1 VWF
